Source: Rummagene, which extracts columns of genes from supplementary tables. Genes are given as human symbols even where the study used another organism, and not in the table's order.

Genes (23): ASXL1, CSF3R, RUNX1, SRSF2, ATRX, DNMT3A, SF3B1, U2AF1, IDH2, EZH2, ZRSR2, PHF6, FLT3, TET2, NPM1, KRAS, TP53, ETV6, SETBP1, KIT, CBL, IDH1, NRAS
Column: leu2015129a.nxml--Genes; leu2015129x2.xls-Sheet1-Unnamed_6
Caption: gene with a frequency of 44% in preprogression samples and 46% in postprogression samples (**Table 1**)  Number and percentage of mutated preprogression and postprogression samples for each geneASXL1TET2U2AF1RUNX1TP53SRSF2EZH2ZRSR2IDH2NRASIDH1SETBP1PHF6DNMT3ACBLKITCSF3RETV6SF3B1NPM1ATRXKRASFLT3

Paper: PMC4705423
